Paper: PMC9260842
Gene lists read by software from the paper's tables and supplementary files (Rummagene). Names were converted to human gene symbols, whatever the organism studied; row order is not kept.

Column: jitc-2022-004616supp002.xlsx-WNT-betaCatenin_Gene_List-WNTmedian_117
Genes (99): SOX17, CSNK1E, PRKCG, APC2, TCF7, RUVBL1, LGR4, NFATC3, FBXW11, FZD2, TLE1, CAMK2B, ZNRF3, CCND2, THAP11, WNT6, CBY1, ROR2, LRP5, RAC2, TP53, SERPINF1, TLE2, PLCB3, LGR5, CTNNB1, FRAT1, PRICKLE3, SFRP2, CAMK2G, NFATC2, NFATC1, CTBP2, DVL3, TBL1XR1, FZD7, NFATC4, CCND1, CSNK1A1, CUL1, GPC4, FOSL1, NKD2, RYK, RNF43, PRICKLE4, DAAM2, CHD8, WNT9A, FRAT2, PRKACA, RBX1, VANGL1, CSNK2A1, MMP7, FZD9, WNT3, SIAH1, DKK2, RAC3, RAC1, TLE6, TBL1X, LRP6, WNT10B, CREBBP, AXIN2, WNT4, SKP1, AXIN1, RSPO3, INVS, DVL2, JUN, CAMK2D, LGR6, WNT8B, DKK4, PPP3CA, CACYBP, MYC, PLCB2, WNT9B, PLCB4, CCND3, NOTUM, CTBP1, BARHL2, PPP3CC, RHOA, CSNK2B, PORCN, WNT11, WNT5B, BAMBI, CTNNBIP1, MAPK9, WNT10A, WNT7A

Column: jitc-2022-004616supp001.XLSX-Sheet1-Unnamed_2
Genes (73): CXCR6, PRF1, STAT1, CCND1, TIGIT, SCD, IFIT1, IFNG, CD8A, FOXP3, ELOVL6, ACTA2, IL21, IKZF2, GZMM, CD68, TCF12, CTLA4, HTN1, IL27, IL10, TGFB1, XCR1, ELOVL1, ACAT2, GZMA, CCL4, GZMH, CCR4, CTNNB1, PDCD1, TNFRSF14, ICOS, FADS3, ELOVL2, FAP, ACAT1, CD4, CCR2, ELOVL4, NOS1, CCND2, MX1, THBD, FADS6, LAG3, LGALS9, CXCR3, GZMB, CXCR5, GZMK, IRF8, CD38, VEGFA, FADS1, ELOVL3, GATA3, NOS2, CXCL2, FADS2, BATF3, MS4A1, FASN, ELOVL5, CCR6, SDC1, ACACA, VSIR, CD19, TCF7, CD163, EOMES, ELOVL7
